Paper: PMC10717641
Gene lists read by software from the paper's tables and supplementary files (Rummagene). Names were converted to human gene symbols, whatever the organism studied; row order is not kept.

Column: 13148_2023_1612_MOESM8_ESM.xlsx-Sheet1-Gene_ID
Caption: A total of 4**8**  Additional file 8. Additional Table 3: Differentially methylated regions (DMRs) identified when comparing the AGA vs LGA groups
Genes (41): ABHD17A, ALPP, ANKRD9, ARFGAP1, ATG16L2, ATP11A, CCDC102A, CD163L1, CDC25B, CHST12, CORO2B, EPHB1, FOXD4L4, FYTTD1, GALR1, HLA-C, HNRNPLL, IRF2, IRF2BP1, KCNS1, KDM4B, LEPROTL1, LRFN1, MYOM2, NEU4, NPHS2, NUDT3, OSR1, RGPD8, RNF223, SEMA6C, SIRPA, SLC39A4, SMIM24, SOX8, TCEA1, TFAP2D, TSC2, UCN, ZC3H18, ZSCAN4

Column: 13148_2023_1612_MOESM8_ESM.xlsx-Sheet1-Other_nearby_Gene_ID
Caption: A total of 4**8**  Additional file 8. Additional Table 3: Differentially methylated regions (DMRs) identified when comparing the AGA vs LGA groups
Genes (13): AGRN, C3orf80, COL20A1, CPSF1, GRIFIN, IFNL1, MBOAT4, MYPOP, NTHL1, OPN5, PDYN, POU5F1, SOAT1
